Gene lists read by software from the paper's tables and supplementary files (Rummagene). Names were converted to human gene symbols, whatever the organism studied; row order is not kept.

Genes (50): ABL1 AKT1 ALK APC ATM BRAF C11orf65 CDH1 CDKN2A CSF1R CTNNB1 EGFR ERBB2 ERBB4 FBXW7 FGFR1 FGFR2 FGFR3 FIP1L1 FLT3 GNA11 GNAQ GNAS HNF1A HRAS IDH1 JAK2 JAK3 KDR KIT KRAS MLH1 MPL MTAP NOTCH1 NPM1 NRAS PDGFRA PIK3CA PTEN PTPN11 RB1 RET SMAD4 SMARCB1 SMO SRC STK11 TP53 VHL
Column: bjc2014511x6.xlsx-Sheet1-SUPPLEMENTARY_TABLE_5; bjc2014511x7.xlsx-Sheet1-SUPPLEMENTARY_TABLE_6
Caption: Click here for additional data file

Genes (11): APC ATM EGFR ERBB4 KDR KIT MET PDGFRA RET STK11 TP53
Column: bjc2014511a.nxml--Gene
Caption: Across the MBC cohort (**Table 4**)  Copy number variations stratified by BRCA statusGeneNRASMPLALKIDH1ERBB4CTNNB1MLH1VHLPIK3CAFGFR3RP11-530I17.1KDRKITFIP1L1PDGFRAFBXW7APCCTC-554D6.1CSF1RNPM1EGFRRP5-1091E12.1METRP11-286H14.8SMOBRAFFGFR1RP11-350N15.4CDKN2AGNAQMTAPJAK2ABL1RETPTENFGFR2HRASATMC11orf65KRASPTPN11HNF1AFLT3RB1AKT1CDH1ERBB2TP53SMAD4JAK3NOTCH1STK11GNA11SRCGNASSMARCB1

Genes (51): ABL1 AKT1 ALK APC ATM BRAF C11orf65 CDH1 CDKN2A CSF1R CTNNB1 EGFR ERBB2 ERBB4 FBXW7 FGFR1 FGFR2 FGFR3 FIP1L1 FLT3 GNA11 GNAQ GNAS HNF1A HRAS IDH1 JAK2 JAK3 KDR KIT KRAS MET MLH1 MPL MTAP NOTCH1 NPM1 NRAS PDGFRA PIK3CA PTEN PTPN11 RB1 RET SMAD4 SMARCB1 SMO SRC STK11 TP53 VHL
Column: bjc2014511a.nxml--Unnamed_0

Genes (49): ABL1 AKT1 ALK APC ATM BRAF C11orf65 CDH1 CDKN2A CSF1R CTNNB1 EGFR ERBB2 ERBB4 FBXW7 FGFR1 FGFR2 FGFR3 FIP1L1 FLT3 GNA11 GNAQ GNAS HNF1A HRAS IDH1 JAK2 JAK3 KDR KIT KRAS MLH1 MPL MTAP NOTCH1 NPM1 PDGFRA PIK3CA PTEN PTPN11 RB1 RET SMAD4 SMARCB1 SMO SRC STK11 TP53 VHL
Column: bjc2014511x5.xlsx-Sheet1-NRAS
Caption: Click here for additional data file

Paper: PMC4264438
